Paper: PMC7320941
Source: Rummagene, which extracts columns of genes from supplementary tables. Genes are given as human symbols even where the study used another organism, and not in the table's order.

Column: 251_2020_1169_MOESM2_ESM.xlsx-Table_S2-Table_S2_DEGs_from_treated_CAD_cases_vs_controls
Caption: on intradermal allergy tests or IgE serology tests. The dogs were between 6 and **1**  (XLSX 33 kb)
Genes (106): AADACL4, ABCD2, ADAM33, ALOX15, ANPEP, AOC3, ASPNAT, ATP12A, BGN, BPI, C1QA, C3AR1, CCN5, CD163, CD209, CIDEA, CILP, CLDN8, CLEC3A, CLEC4G, COCH, COL11A1, COL28A1, COMP, CPAMD8, CPZ, CRNN, CRYAB, CSF3R, CTHRC1, CYP27B1, DDX60, DIRAS2, DPP4, EPHX2, FABP9, FBN2, FLNC, FOS, FRZB, GGH, GLB1L3, GNG10, GRIA1, HMGCS2, IGSF10, IL33R, ILDR2, ITGBL1, KCNMB2, KIAA0319, KRT6A, KRT71, KRTAP16-1, L3HYPDH, LEP, LTBP1, LYG2, MAFB, MFAP5, MKI67, MMP2, MMRN1, MT2A, MTARC1, NELL1, NOL3, NUP62CL, OLFML1, OSMR, PADI3, PCDHGA8, PDGFRB, PI3, PIK3C2G, PLA2G4E, PLXDC1, PPBP, PREP, PRKCB, PTGIS, PXDNL, RASSF6, RIT2, ROS1, SELENBP1, SELL, SIGLEC1, SLC7A1, SLC7A8, SLIT2, SLIT3, SLPI, SMPDL3A, SNCG, SPON1, TF, TIMD4, TIMP4, TKTL1, TMEM132C, TRARG1, TRIML2, TYRP1, VDR, VSIG8

Column: 251_2020_1169_MOESM2_ESM.xlsx-Table_S3-Table_S3_DEGs_from_untreated_mild_case_vs_controls
Caption: on intradermal allergy tests or IgE serology tests. The dogs were between 6 and **1**  (XLSX 33 kb)
Genes (34): AADACL4, ACOX2, APOC1, ARSF, AWAT1, CLDN8, COCH, CRNN, CRYAB, CYP1A2, DNAH11, FA2H, FABP9, FOS, GPR155, HMGCS2, IL36G, JCHAIN, KLK8, LEP, LYNX1, MT2A, PDZK1, PNPLA3, PNPLA5, PSMB8, PSMB9, RASSF6, S100A12, S100A8, S100A9, SH3TC2, SLURP1, THRSP
